Paper: PMC11616159 (part 6 of 8)
Source: Rummagene, which extracts columns of genes from supplementary tables. Genes are given as human symbols even where the study used another organism, and not in the table's order.

Column: 13073_2024_1392_MOESM1_ESM.xlsx-Table_S1-Unnamed_26
Genes (2178): AAMP, AARS1, AARS2, AASDHPPT, AATF, ABCB7, ABCE1, ABCF1, ABT1, ACACA, ACAD9, ACIN1, ACO2, ACTB, ACTL6A, ACTR10, ACTR1A, ACTR2, ACTR3, ACTR6, ACTR8, ACVR2A, ADAR, ADAT2, ADSL, ADSS2, AEBP2, AFF4, AFG2A, AFG2B, AFG3L2, AGPAT5, AHCTF1, AHCY, AIFM1, AIRIM, AK2, AKAP8L, AKIRIN2, AKT3, ALDOA, ALG1, ALG11, ALG13, ALG14, ALG2, ALG8, ALKBH8, ALMS1, ALYREF, AMD1, ANAPC1, ANAPC10, ANAPC11, ANAPC13, ANAPC15, ANAPC4, ANAPC5, ANKHD1, ANKLE2, ANKRD17, ANLN, AP2S1, APC, APEX1, APEX2, API5, APOLD1, AQR, ARC, ARCN1, ARF1, ARF3, ARGLU1, ARHGEF12, ARHGEF26, ARL2, ARL6IP1, ARMC7, ARMC8, ARPC2, ARPC3, ARPC4, ASCC3, ASH2L, ASNSD1, ASPM, ATAD5, ATF4, ATIC, ATL2, ATP13A1, ATP1A1, ATP2A2, ATP5F1A, ATP5F1B, ATP5F1C, ATP5F1E, ATP5MF, ATP5MG, ATP5MJ, ATP5PB, ATP5PD, ATP5PF, ATP5PO, ATP6AP1, ATP6AP2, ATP6V0B, ATP6V0C, ATP6V0D1, ATP6V1A, ATP6V1B2, ATP6V1D, ATP6V1E1, ATP6V1F, ATP6V1G1, ATPAF2, ATR, ATRIP, ATRX, ATXN10, AURKA, AURKB, AZIN1, B4GALT5, BANF1, BANP, BAP1, BARD1, BCAR1, BCAS2, BCCIP, BCL2, BCL2L1, BCLAF1, BCS1L, BDP1, BECN1, BET1, BHLHE22, BIRC5, BLM, BLOC1S3, BMS1, BNIP1, BOD1L1, BOP1, BORA, BPTF, BRCA1, BRCA2, BRD4, BRD8, BRF1, BRF2, BRIP1, BRIX1, BTAF1, BTF3, BUB1, BUB1B, BUB3, BUD13, BUD23, BUD31, BYSL, C18orf21, C19orf53, C1D, C1QBP, C2CD3, C5orf34, C9orf78, CAB39, CABIN1, CACTIN, CAD, CALM2, CAMLG, CAP1, CAPNS1, CAPZB, CARNMT1, CARS1, CARS2, CASC3, CBLL1, CCAR1, CCDC174, CCDC47, CCDC59, CCDC86, CCNA2, CCNC, CCND2, CCNF, CCNH, CCNK, CCNL1, CCP110, CCT2, CCT3, CCT4, CCT5, CCT6A, CCT7, CCT8, CDC123, CDC16, CDC20, CDC23, CDC26, CDC27, CDC37, CDC40, CDC42, CDC45, CDC5L, CDC6, CDC7, CDC73, CDCA5, CDIN1, CDIPT, CDK1, CDK12, CDK2, CDK4, CDK5RAP2, CDK6, CDK7, CDK9, CDKN2AIP, CDKN3, CDT1, CEBPD, CEBPZ, CELF1, CENATAC, CENPA, CENPC, CENPF, CENPH, CENPL, CENPM, CENPN, CENPQ, CENPW, CEP135, CEP152, CEP192, CEP295, CEP350, CEP41, CEP43, CEP44, CEP55, CEP57, CEP63, CEP85, CEP97, CFAP20, CFAP298, CFD, CFDP1, CHAF1A, CHAF1B, CHCHD4, CHEK1, CHERP, CHMP2A, CHMP3, CHMP4B, CHMP6, CHORDC1, CHP1, CHTF8, CHTOP, CIAO1, CIAO2B, CIAO3, CIAPIN1, CINP, CIP2A, CIRSR, CIT, CKAP2L, CKAP5, CKS1B, CLASP2, CLASRP, CLCF1, CLNS1A, CLP1, CLPB, CLSPN, CLTC, CMPK1, CMTR2, CNOT1, CNOT10, CNOT11, CNOT2, CNOT3, COA5, COASY, COG1, COG2, COG3, COG4, COG5, COG7, COG8, COPA, COPB1, COPB2, COPE, COPG1, COPS2, COPS3, COPS4, COPS5, COPS6, COPS8, COPZ1, COQ3, COQ4, COQ5, COX10, COX11, COX15, COX17, COX5B, COX6B1, COX7B, COX7C, CPAP, CPEB1, CPSF1, CPSF2, CPSF3, CPSF6, CRCP, CREBBP, CRKL, CRLS1, CRNKL1, CS, CSDE1, CSE1L, CSNK1A1, CSNK2B, CSPG5, CSTF1, CSTF2, CSTF3, CTC1, CTCF, CTDP1, CTDSPL2, CTF1, CTNNBL1, CTPS1, CTR9, CTU1, CTU2, CUL1, CUL2, CWC22, CWC25, CWF19L2, CYCS, CYTH1, DAD1, DAP3, DARS1, DARS2, DBR1, DCAF13, DCAF7, DCP2, DCPS, DCTN1, DCTN2, DCTN3, DCTN4, DCTN5, DCTN6, DDB1, DDIT3, DDOST, DDX10, DDX11, DDX18, DDX19A, DDX20, DDX21, DDX23, DDX24, DDX27, DDX39A, DDX39B, DDX3X, DDX46, DDX47, DDX49, DDX51, DDX52, DDX54, DDX55, DDX56, DDX59, DDX6, DENR, DEPDC1B, DGCR8, DHDDS, DHFR, DHPS, DHX15, DHX16, DHX33, DHX35, DHX36, DHX38, DHX8, DHX9, DIAPH2, DIDO1, DIMT1, DIS3, DKC1, DLD, DLG5, DLGAP5, DLST, DMAP1, DNAAF10, DNAAF2, DNAJA1, DNAJA3, DNAJB9, DNAJC11, DNAJC17, DNAJC19, DNAJC2, DNAJC7, DNAJC8, DNAJC9, DNM1L, DNM2, DNMT1, DNTTIP2, DOCK1, DOHH, DONSON, DPH5, DPY30, DR1, DRG1, DSCC1, DSN1, DTL, DTYMK, DUT, DYNC1H1, DYNC1I2, DYNLL1, DYNLRB1, DYRK1A, E4F1, EAF1, EAPP, EBNA1BP2, ECD, ECT2, EDC4, EED, EEF1A1, EEF1G, EEF2, EEFSEC, EFNA5, EFTUD2, EHMT1, EIF1, EIF1AD, EIF1AX, EIF2B1, EIF2B2, EIF2B3, EIF2B4, EIF2B5, EIF2S1, EIF2S2, EIF2S3, EIF3A, EIF3B, EIF3D, EIF3E, EIF3G, EIF3H, EIF3I, EIF3J, EIF3K, EIF3L, EIF3M, EIF4A1, EIF4A2, EIF4A3, EIF4B, EIF4E, EIF4G1, EIF4G2, EIF5, EIF5A, EIF5B, EIF6, ELAC2, ELL, ELMO2, ELOA, ELOB, ELOC, ELOVL5, ELP1, ELP2, ELP3, ELP4, ELP5, ELP6, EMC3, EMC4, EMC7, ENO1, ENY2, EPN3, EPRS1, ERAL1, ERCC2, ERCC3, ERCC4, ERH, ESCO2, ESF1, ESRP2, ESS2, ETAA1, ETF1, EWSR1, EXOC1, EXOC2, EXOC4, EXOC5, EXOC7, EXOSC1, EXOSC10, EXOSC2, EXOSC3, EXOSC4, EXOSC5, EXOSC7, EXOSC8, EXOSC9, EZH2, FAF2, FAM133B, FAM204A, FAM32A, FAM50A, FANCB, FANCC, FANCD2, FANCL, FANCM, FAR1, FARS2, FARSA, FARSB, FASTKD4, FAU, FBL, FBXO11, FBXO5, FCF1, FDFT1, FDPS, FDX2, FDXR, FEN1, FERMT2, FGFR1, FGFR1OP2, FGFR2, FH, FIP1L1, FIS1, FJX1, FLII, FNBP4, FNTA, FNTB, FOXP1, FSAF1, FTSJ1, FTSJ3, FUBP1, FUS, FUT4, FXN, FZD2, G3BP1, G3BP2, GAB2, GABPA, GABPB1, GADD45GIP1, GAPDH, GAR1, GARS1, GART, GATB, GATC, GBF1, GCN1, GEMIN2, GEMIN4, GEMIN5, GEMIN7, GEMIN8, GET1, GET4, GFER, GFM1, GGPS1, GINS1, GINS2, GINS3, GLE1, GLRX3, GLRX5, GMNN, GMPS, GNB1, GNB1L, GNL2, GNL3, GNL3L, GOLT1B, GON4L, GOSR2, GPATCH1, GPATCH4, GPBP1, GPKOW, GPN1, GPN2, GPN3, GRB2, GRPEL1, GRSF1, GRWD1, GSPT1, GTF2A1, GTF2A2, GTF2B, GTF2E1, GTF2E2, GTF2F1, GTF2F2, GTF2H1, GTF2H3, GTF3A, GTF3C1, GTF3C3, GTF3C4, GTF3C5, GTF3C6, GTPBP10, GTPBP4, GTPBP8, GUK1, H2AZ1, HAND2, HARS1, HARS2, HAUS1, HAUS2, HAUS3, HAUS4, HAUS5, HAUS6, HAUS7, HAUS8, HBS1L, HCFC1, HDAC9, HEATR1, HEATR3, HELQ, HEMK2, HINFP, HIRA, HJURP, HK2, HMGCR, HMGCS1, HNRNPA1, HNRNPA2B1, HNRNPC, HNRNPF, HNRNPH1, HNRNPK, HNRNPL, HNRNPM, HNRNPU, HSCB, HSD17B10, HSD17B12, HSP90AB1, HSP90B1, HSPA14, HSPA5, HSPA8, HSPA9, HSPD1, HSPE1, HSPH1, HTATSF1, HUS1, HYLS1, IARS1, ICE1, ICE2, IDI1, IER3IP1, IGBP1, IK, IL17RE, ILF2, ILF3, ILK, IMMT, IMP4, IMPDH2, INCENP, ING1, ING3, INO80, INO80C, INSIG1, INTS10, INTS11, INTS12, INTS13, INTS15, INTS2, INTS3, INTS4, INTS5, INTS6, INTS7, INTS8, INTS9, IPO11, IPO7, IPO9, IPPK, ISCA1, ISCA2, ISCU, ISG20L2, ISY1, ITGAV, ITGB1, ITGB5, IWS1, JMJD6, KANSL1, KANSL2, KANSL3, KARS1, KAT14, KAT5, KAT7, KAT8, KBTBD2, KCMF1, KDM2A, KDM3B, KDM6A, KDM8, KGD4, KIF11, KIF14, KIF18A, KIF20A, KIF2C, KIF4A, KIFC1, KIN, KIT, KLF16, KLF5, KMT2C, KNL1, KNSTRN, KPNA2, KPNA3, KPNA4, KPNA6, KPNB1, KRI1, KRR1, LAGE3, LAMTOR1, LAMTOR2, LAMTOR5, LARP4, LARS1, LARS2, LAS1L, LDLR, LEMD2, LENG1, LENG8, LENG9, LEO1, LETM1, LIAS, LIG1, LIN28B, LIN52, LIN54, LIN9, LONP1, LRP6, LRPPRC, LRR1, LRRC41, LRRFIP1, LSG1, LSM10, LSM11, LSM2, LSM3, LSM4, LSM5, LSM6, LTO1, LTV1, LUC7L3, LYRM4, MAD2L1, MAEA, MAGOH, MAGOHB, MAK16, MALSU1, MAP2K6, MAP3K4, MAPK14, MAPKAP1, MARCHF5, MARF1, MARS1, MASTL, MAT2A, MATR3, MAU2, MAX, MBIP, MBNL1, MCL1, MCM10, MCM2, MCM3, MCM4, MCM5, MCM6, MCM7, MCMBP, MCPH1, MCRS1, MCTS1, MDC1, MDM4, MDN1, MED1, MED10, MED12, MED13, MED13L, MED14, MED15, MED17, MED18, MED19, MED20, MED21, MED22, MED23, MED26, MED27, MED28, MED29, MED30, MED31, MED4, MED6, MED7, MED8, MED9, MEMO1, MEPCE, MERTK, METAP1, METAP2, METTL1, METTL14, METTL16, METTL17, METTL3, METTL4, MFAP1, MFN2, MICOS10, MICU1, MIMS1, MIPEP, MIS12, MIS18A, MIS18BP1, MMS19, MMS22L, MNAT1, MND1, MOB4, MORF4L1, MPDU1, MPHOSPH10, MPHOSPH6, MPRIP, MRE11, MRM3, MRPL1, MRPL10, MRPL11, MRPL12, MRPL13, MRPL15, MRPL16, MRPL17, MRPL18, MRPL19, MRPL2, MRPL20, MRPL21, MRPL22, MRPL23, MRPL24, MRPL27, MRPL3, MRPL32, MRPL33, MRPL34, MRPL35, MRPL37, MRPL38, MRPL39, MRPL4, MRPL40, MRPL42, MRPL44, MRPL45, MRPL47, MRPL48, MRPL49, MRPL50, MRPL51, MRPL52, MRPL54, MRPL58, MRPL9, MRPS10, MRPS12, MRPS14, MRPS15, MRPS16, MRPS17, MRPS18A, MRPS18B, MRPS18C, MRPS23, MRPS24, MRPS25, MRPS27, MRPS28, MRPS30, MRPS31, MRPS33, MRPS35, MRPS5, MRPS6, MRPS7, MRPS9, MRRF, MRTO4, MSL1, MSL2, MSMO1, MTBP, MTERF3, MTERF4, MTG1, MTG2, MTHFD1, MTOR, MTPAP, MTREX, MTRFR, MTX2, MVD, MYBBP1A, MYBL2, MYL5, MYO10, MZT1, NAA10, NAA15, NAA20, NAA25, NAA30, NAA38, NAA50, NACA, NAE1, NAF1, NAP1L1, NAPA, NAPG, NARS1, NARS2, NASP, NAT10, NBAS, NBN, NCAPD2, NCAPG, NCAPG2, NCAPH, NCBP1, NCBP2, NCKAP1, NCOA1, NCOA2, NCOA6, NDC1, NDC80, NDST1, NDUFA1, NDUFA6, NDUFA8, NDUFA9, NDUFAB1, NDUFAF7, NDUFB11, NDUFB4, NDUFB5, NDUFB6, NDUFB7, NDUFC2, NDUFS1, NDUFS3, NDUFS5, NDUFV2, NEDD1, NEDD8, NEDD9, NELFA, NELFB, NELFE, NF2, NFAT5, NFE2L2, NFS1, NFU1, NFYA, NFYB, NFYC, NGDN, NGRN, NHLRC2, NHP2, NIFK, NIP7, NIPBL, NKAP, NKAPD1, NLE1, NMD3, NMNAT1, NOB1, NOC3L, NOC4L, NOL10, NOL11, NOL12, NOL6, NOL7, NOL8, NOL9, NOLC1, NOM1, NONO, NOP10, NOP14, NOP16, NOP2, NOP53, NOP56, NOP58, NOP9, NOPCHAP1, NOX1, NPAT, NPLOC4, NPM1, NR2C2AP, NRBP1, NRDE2, NRF1, NRL, NRTN, NSA2, NSF, NSL1, NSMCE1, NSMCE2, NSMCE4A, NSRP1, NSUN4, NTN3, NUBP1, NUBP2, NUBPL, NUCLEOLIN, NUDC, NUDCD3, NUDT21, NUF2, NUFIP1, NUFIP2, NUP107, NUP133, NUP153, NUP155, NUP160, NUP188, NUP205, NUP214, NUP35, NUP42, NUP43, NUP50, NUP54, NUP58, NUP85, NUP88, NUP93, NUP98, NUS1, NUSAP1, NUTF2, NVL, ODC1, OGA, OGDH, OGT, OIP5, OPA1, ORC1, ORC2, ORC3, ORC4, ORC5, ORC6, OSBP, OSGEP, OSTC, OTX2, OXA1L, PA2G4, PABPC1, PABPN1, PAF1, PAFAH1B1, PAICS, PAK1IP1, PALB2, PAM16, PAN3, PAPOLG, PARL, PARN, PARS2, PARVB, PAXBP1, PAXIP1, PCBP2, PCF11, PCID2, PCM1, PCNA, PCNP, PCNT, PCYT1A, PDAP1, PDCD11, PDCD2, PDCD6IP, PDCL, PDGFRA, PDPK1, PDRG1, PDS5A, PDSS1, PDSS2, PES1, PET117, PFAS, PFDN1, PFDN2, PFDN5, PFDN6, PGAM1, PGD, PGGT1B, PGK1, PGM3, PGS1, PHAX, PHB1, PHF20, PHF21A, PHF23, PHF5A, PIGH, PIGK, PIGS, PIGT, PIGU, PIK3C3, PIK3CA, PIK3CD, PIK3R4, PINX1, PKN2, PLCL2, PLIN1, PLK1, PLK4, PLRG1, PMF1, PMM2, PMPCA, PMPCB, PMVK, PNISR, PNN, PNO1, PNPT1, PNRC2, POC1A, POLA1, POLA2, POLD1, POLD2, POLD3, POLE, POLE2, POLE3, POLE4, POLG2, POLR1A, POLR1B, POLR1C, POLR1E, POLR1F, POLR1G, POLR1H, POLR2A, POLR2B, POLR2C, POLR2D, POLR2E, POLR2F, POLR2G, POLR2I, POLR2K, POLR2L, POLR3A, POLR3B, POLR3C, POLR3D, POLR3E, POLR3F, POLR3H, POLR3K, POMP, POP1, POP4, POP7, PPA1, PPA2, PPAN, PPARG, PPAT, PPIE, PPIH, PPIL1, PPIL2, PPIL4, PPME1, PPP1CB, PPP1CC, PPP1R10, PPP1R11, PPP1R12A, PPP1R15B, PPP1R2, PPP1R27, PPP1R7, PPP1R8, PPP2CA, PPP2R1A, PPP2R2A, PPP2R3C, PPP4C, PPP4R1, PPP6C, PPRC1, PPWD1, PRC1, PRCC, PRDM10, PRDM12, PRDM4, PREB, PRELID1, PRELID3B, PRIM1, PRKRA, PRKRIP1, PRMT1, PRMT5, PRORP, PRP4K, PRPF18, PRPF19, PRPF3, PRPF31, PRPF38A, PRPF38B, PRPF39, PRPF4, PRPF40A, PRPF6, PRPF8, PRRC2C, PSMA1, PSMA2, PSMA3, PSMA5, PSMA7, PSMB1, PSMB2, PSMB3, PSMB4, PSMB5, PSMB6, PSMB7, PSMC1, PSMC3, PSMC3IP, PSMC4, PSMC5, PSMC6, PSMD1, PSMD11, PSMD12, PSMD13, PSMD14, PSMD2, PSMD3, PSMD4, PSMD6, PSMD7, PSMD8, PSMF1, PSMG1, PSMG2, PSMG4, PSTK, PTAR1, PTCD3, PTDSS1, PTK2, PTMA, PTP4A1, PTPA, PTPMT1, PTTG1, PUF60, PUM1, PUM2, PUM3, PWP1, PWP2, PXN, PYM1, PYROXD1, QRSL1, RAB18, RABGGTA, RABGGTB, RAC1, RACGAP1, RACK1, RAD1, RAD17, RAD21, RAD23B, RAD50, RAD51, RAD51AP1, RAD51B, RAD51C, RAD51D, RAE1, RAN, RANBP1, RANBP2, RANBP3, RANBP9, RANGAP1, RAPGEF1, RAPGEF6, RARS1, RARS2, RASSF8, RBBP4, RBBP5, RBBP6, RBBP8, RBIS, RBM10, RBM12, RBM14, RBM17, RBM19, RBM22, RBM25, RBM28, RBM33, RBM39, RBM42, RBM48, RBM5, RBM8A, RBMX, RBMX2, RBPJ, RBX1, RCC1, RCC1L, RCL1, REV1, REV3L, REXO2, RFC1, RFC2, RFC3, RFC4, RFC5, RFT1, RFWD3, RGS9BP, RHEB, RHOA, RHOH, RICTOR, RIF1, RINT1, RIOK1, RIOK2, RLF, RMI1, RMND1, RMP64, RNASEH2A, RNASEH2B, RNF168, RNF20, RNF4, RNF40, RNF8, RNGTT, RNMT, RNPC3, RNPS1, ROMO1, RPA1, RPA2, RPAIN, RPAP1, RPAP3, RPE, RPF1, RPF2, RPIA, RPL10A, RPL11, RPL12, RPL13, RPL13A, RPL14, RPL15, RPL17, RPL18, RPL18A, RPL19, RPL21, RPL22, RPL22L1, RPL23, RPL23A, RPL24, RPL26, RPL27, RPL27A, RPL28, RPL29, RPL3, RPL30, RPL31, RPL32, RPL34, RPL35, RPL36, RPL37, RPL37A, RPL38, RPL39, RPL4, RPL41, RPL5, RPL6, RPL7, RPL7A, RPL7L1, RPL8, RPL9, RPLP0, RPLP1, RPLP2, RPN1, RPN2, RPP14, RPP21, RPP30, RPP38, RPP40, RPRD1A, RPRD1B, RPRD2, RPS10, RPS11, RPS12, RPS13, RPS14, RPS15, RPS15A, RPS16, RPS18, RPS19, RPS19BP1, RPS2, RPS20, RPS21, RPS23, RPS24, RPS25, RPS26, RPS27, RPS27A, RPS28, RPS29, RPS3, RPS3A, RPS4X, RPS6, RPS6KB1, RPS7, RPS8, RPS9, RPSA, RPTOR, RPUSD3, RPUSD4, RRAS2, RREB1, RRM1, RRM2, RRN3, RRP1, RRP12, RRP15, RRP36, RRP7A, RRP9, RSL1D1, RSL24D1, RSRC2, RTCB, RTEL1, RTF1, RTF2, RTRAF, RTTN, RUVBL1, RUVBL2, S1PR1, SACM1L, SAE1, SAFB, SAMD4B, SAMM50, SAP130, SAP18, SAP30BP, SARNP, SARS1, SARS2, SART1, SART3, SASS6, SBDS, SCAF11, SCAF4, SCAMP4, SCARF1, SCD, SCFD1, SCO1, SDAD1, SDE2, SDHA, SDHAF4, SDHB, SDHC, SDHD, SEC13, SEC16A, SEC61A1, SEC61B, SEC62, SEC63, SEH1L, SEL1L, SEM1, SENP6, SEPSECS, SERBP1, SETD1A, SETD2, SF1, SF3A1, SF3A2, SF3B1, SF3B2, SF3B3, SF3B6, SFPQ, SFSWAP, SGO1, SHH, SHMT2, SHOC2, SHQ1, SIN3A, SINHCAF, SIRT1, SKA1, SKA2, SKA3, SKP1, SKP2, SLAIN2, SLBP, SLC16A1, SLC25A19, SLC25A26, SLC25A3, SLC25A5, SLC2A1, SLC30A9, SLC35B1, SLC39A10, SLC4A7, SLC6A9, SLC7A6OS, SLF2, SLIRP, SLMAP, SLU7, SLX4, SMARCA4, SMARCA5, SMARCB1, SMARCE1, SMC1A, SMC2, SMC3, SMC4, SMC5, SMC6, SMG1, SMG5, SMG6, SMG7, SMNDC1, SMU1, SNAPC1, SNAPC3, SNAPC4, SNF8, SNIP1, SNRNP200, SNRNP27, SNRNP35, SNRNP40, SNRNP48, SNRNP70, SNRPA, SNRPA1, SNRPB, SNRPB2, SNRPC, SNRPD1, SNRPD2, SNRPD3, SNRPE, SNRPF, SNRPG, SNU13, SNW1, SOD1, SOD2, SON, SP1, SP3, SPAG5, SPC24, SPC25, SPCS2, SPCS3, SPDL1, SPECC1L, SPICE1, SPIDR, SPOUT1, SPRTN, SRBD1, SRCAP, SRD5A3, SREK1, SRF, SRFBP1, SRP14, SRP19, SRP68, SRP72, SRP9, SRPRA, SRPRB, SRRD, SRRM1, SRRM2, SRRT, SRSF1, SRSF10, SRSF11, SRSF2, SRSF3, SRSF6, SRSF7, SSB, SSBP1, SSH2, SSR2, SSRP1, SSU72, STAG2, STARD7, STAU1, STEEP1, STIL, STMN1, STMP1, STRAP, STRIP1, STT3A, STT3B, STX18, STX5, SUB1, SUCO, SUDS3, SUGP1, SUGT1, SUMO2, SUOX, SUPT16H, SUPT4H1, SUPT5H, SUPT6H, SUPV3L1, SURF6, SUZ12, SYF2, SYMPK, SYS1, SZRD1, TACC3, TADA1, TADA2A, TAF1, TAF12, TAF13, TAF15, TAF1B, TAF1C, TAF1D, TAF2, TAF5, TAF6, TAF6L, TAF8, TAF9, TAMM41, TANGO6, TARDBP, TARS1, TARS2, TBC1D31, TBCA, TBCB, TBCD, TBCE, TBL3, TCERG1, TCOF1, TCP1, TDP2, TECR, TEFM, TERF1, TEX10, TEX19, TFAM, TFAP2C, TFB1M, TFB2M, TFIP11, TFRC, TGIF1, TGS1, THAP1, THAP12, THAP7, THG1L, THOC1, THOC5, THOC6, THOC7, THRA, THRAP3, TIAL1, TICRR, TIMELESS, TIMM10, TIMM22, TIMM23, TIMM44, TIMM50, TIMM8B, TIMM9, TIMMDC1, TINF2, TIPRL, TKT, TLK2, TMA16, TMED10, TMED2, TMEM167A, TMEM209, TMEM238, TMEM242, TMEM258, TMEM41B, TMX2, TNKS, TNPO3, TNRC6A, TOE1, TOMM20, TOMM22, TOMM40, TOMM70, TOP1, TOP2A, TOP3A, TOPBP1, TP53RK, TPI1, TPR, TPRKB, TPT1, TPX2, TRA2B, TRAIP, TRAPPC1, TRAPPC11, TRAPPC3, TRAPPC4, TRAPPC5, TRAPPC8, TRERF1, TRIAP1, TRIM71, TRIO, TRIR, TRIT1, TRMT10C, TRMT5, TRMT6, TRMT61A, TRNAU1AP, TRNT1, TRPM7, TRRAP, TRUB2, TSC22D2, TSEN15, TSEN2, TSEN34, TSEN54, TSG101, TSLIG1, TSLIG3B, TSR1, TSR2, TTC1, TTC27, TTC4, TTF1, TTF2, TTI1, TTI2, TTK, TUBA1B, TUBA1C, TUBB, TUBD1, TUBE1, TUBG1, TUBGCP3, TUBGCP4, TUBGCP5, TUBGCP6, TUFM, TUT1, TXLNG, TXN, TXNDC17, TXNL4A, TYMS, U2AF1, U2AF2, U2SURP, UBA1, UBA2, UBA3, UBA52, UBAP1, UBAP2L, UBC, UBE2E3, UBE2H, UBE2I, UBE2L3, UBE2M, UBE2S, UBE2T, UBE3D, UBE4B, UBL5, UBR4, UBR5, UBTF, UCHL5, UFD1, UIMC1, UMPS, UNC45A, UPF1, UPF2, UQCC1, UQCC2, UQCRB, UQCRC1, UQCRC2, UQCRFS1, UQCRQ, URB1, URB2, URI1, URM1, UROD, USE1, USP1, USP10, USP36, USP37, USP39, USP5, USP9X, USPL1, UTP11, UTP14A, UTP15, UTP18, UTP20, UTP23, UTP25, UTP4, UTP6, UVRAG, UXT, VARS1, VBP1, VCL, VCP, VDAC2, VEZT, VHL, VIRMA, VMA12, VMA22, VMP1, VPS13D, VPS25, VPS29, VPS33A, VPS35, VPS36, VPS51, VPS52, VPS53, VPS72, WAC, WAPL, WARS1, WARS2, WASL, WBP11, WBP4, WDHD1, WDR12, WDR18, WDR20, WDR25, WDR3, WDR33, WDR36, WDR4, WDR43, WDR44, WDR46, WDR48, WDR5, WDR55, WDR59, WDR62, WDR70, WDR74, WDR75, WDR77, WDR82, WDR89, WEE1, WNK1, WNK3, WRAP73, WSB2, WWTR1, XAB2, XPNPEP3, XPO1, XPO5, XRCC1, XRCC2, XRCC3, XRCC6, XRN1, XRN2, YAE1, YAP1, YARS1, YARS2, YBX1, YEATS2, YEATS4, YES1, YJU2, YJU2B, YKT6, YLPM1, YME1L1, YPEL5, YRDC, YTHDC1, YWHAE, YWHAZ, YY1, ZBTB11, ZBTB17, ZBTB2, ZBTB35, ZBTB40, ZC3H11A, ZC3H13, ZC3H15, ZC3H18, ZC3H3, ZC3H4, ZC3H8, ZC3HC1, ZCCHC9, ZCRB1, ZFAND5, ZFC3H1, ZFR, ZMAT2, ZMAT5, ZMYND8, ZNF143, ZNF148, ZNF207, ZNF236, ZNF335, ZNF407, ZNF574, ZNF579, ZNF622, ZNF675, ZNF687, ZNHIT1, ZNHIT3, ZNHIT6, ZPR1, ZRANB2, ZRSR2, ZW10, ZXDB, ZZZ3
